Paper: PMC7615515
Source: Rummagene, which extracts columns of genes from supplementary tables. Genes are given as human symbols even where the study used another organism, and not in the table's order.

Column: EMS192901.nxml--Protein
Caption: not. Known regulatory phosphorylation sites within LIR domains of mammalian proteins are shown in **Table 1**  Phosphorylation sites within LIR domains of mammalian proteinsAMBRA1ATG4BBeclin 1BNIP3NIX/BNIP3LFAM134CFUNDC1OPTNSCOCTEX264TNIP1
Genes (9): AMBRA1, ATG4B, BNIP3, FUNDC1, OPTN, RETREG3, SCOC, TEX264, TNIP1
